Paper: PMC10061291
Source: Rummagene, which extracts columns of genes from supplementary tables. Genes are given as human symbols even where the study used another organism, and not in the table's order.

Column: MOL2-17-582-s012.xlsx-TABLA_FINAL-Unnamed_1
Caption: the miRNA expression and their in silico predicted target genes (N = 62) (Table **S3**)  Table S3. In silico predicted target genes of each selected prognostic miRNA. Genes regulated by more than one miRNA are in bold font  Click here for additional data file
Genes (825): BMP8B, C9orf40, NAA50, GRSF1, GPR137B, NME4, VCPIP1, SEMA7A, CDC5L, RAB14, MBD4, UBE2D3, PI4KA, SLC29A2, BDKRB2, PATL1, CYP2U1, IGF2R, IVNS1ABP, SLC25A6, PHACTR2, ZNF736, ANKRD52, ITPKB, RNF167, NEDD4, DENND6A, CENPQ, MPRIP, LPP, PLAG1, TMEM170B, CUX1, PRKACB, LRRC8B, GNA13, CC2D1A, ARHGEF26, FJX1, SLC9A2, NBEA, CNOT6L, ZMYND11, AGPAT3, KLHL15, MYLIP, SECISBP2L, SOX6, ERI1, ZFC3H1, EGLN3, ZBTB9, KLHL20, DDHD1, DCTN5, DIMT1, MATN3, PFN2, SOCS6, TMEM64, PTPRD, ACTB, GIGYF1, WDR44, CEP350, TNPO1, PRRG1, SIVA1, CUL1, MRPL35, NUP54, BAG5, RNF44, DLG5, E2F3, CCNA2, FBXO32, SSH2, PCDHA9, ITPRIPL2, NR3C2, CNOT6, FLCN, ABHD17C, AFF1, G3BP2, WDR45B, VGLL4, CHD9, BCL2L11, ARHGAP32, TXLNG, GTF2H1, NHLRC3, SLC6A11, DHRS3, AP3S2, RAB5C, KDM2A, PTGFRN, EXOC2, TUSC2, ZBTB18, NCBP2, SLC16A6, KBTBD8, WFS1, TSC22D1, RUNX2, DERL2, ZFP91, RAB18, RPL27A, PHF20L1, WWTR1, RAF1, NACC2, TGOLN2, ARF6, LIF, PRR5L, TBPL1, CROT, LIFR, GTF2A1, SGK1, PPP1R15B, SUPT7L, RNF145, NR3C1, HBP1, INHBB, SACK1D, FZD3, ANO6, RGMB, CYLD, OVOL1, PIK3R3, ZNFX1, ARC, PARD6B, MBNL1, PMEPA1, TNRC6B, UBXN2A, IL1RAP, RASEF, FMR1, ATP6V1B2, GET3, BBX, ITPR1, PHIP, FGF2, CDCA7, CITED2, HNRNPR, PCDH7, MTRR, PEX5L, CCM2, ADRM1, RASL11B, ATRX, STAM2, PIGS, NMT2, TGFBR2, ZNF827, CRYBG3, FRS2, DDX5, CRIM1, NCOA3, DUSP7, TMEM248, CHIC1, CREBRF, FNDC3A, SALL3, ZFP36L1, NR1H2, ANKIB1, BRWD1, FBXO48, ATXN1L, VANGL1, SLC40A1, SEMA4C, DNAL1, GSK3B, GRK6, TNIP1, RNF11, TNRC6C, UBE2D2, OTUD1, RHOC, TK2, RORA, MED13, GRB10, SMCHD1, WAC, KCNQ5, CA12, ZBTB11, RUNX1, WDR1, WASL, SPATA2, CBY1, SUZ12, WNK1, PHF13, GFPT1, FZD6, MASTL, SATB1, SMAD2, SLC35D1, ANKRD13C, ZNF217, SPRYD3, MAP3K2, IGFBP5, MYC, KLF11, PXDN, NR2C2, TRIM33, ELK4, LDAF1, CYSTM1, CLIC4, KPNA6, TMCC1, FOXF2, SYNM, SEC23IP, ATXN2L, PCMTD2, ST3GAL5, RCOR1, AUH, LRIG1, CLIP1, DDX6, LMLN, TSPAN12, STRN3, VPS4B, ADNP, PGM2L1, USP37, ARHGAP11A, CMKLR1, DDX3Y, PABPC4L, IGFBP3, ZFHX3, SLMAP, PACS1, ATAD1, PRRG4, XYLT2, CCNT2, ZCCHC14, NRBP1, SYT17, RAD51B, PYGO1, ADSS2, GCLC, STK38, PRC1, NCOA4, LCOR, GORASP2, PXN, ANKRD17, NEDD4L, CCNJ, ADAM9, WDFY3, MAPK8, BRD10, PRRT3, HNRNPF, UEVLD, LACTB2, SIM2, LCLAT1, RAB8B, RAN, TRIP10, SOCS3, ARPC5, RAD51AP1, SEC22C, APPBP2, FOXK1, ZNF362, HIF1A, SIX4, AFF4, PTGES3, LONRF1, SF3B3, MALT1, IGF2, KIF3B, PPP6R3, RAP2B, G0S2, FBXL5, RICTOR, DBN1, ZNF772, DPY19L4, MIB1, SLC24A2, DHX40, SIK1, DUT, ZDHHC18, HADHB, SIPA1L1, MAVS, STON2, TIPARP, CFL2, ID4, TMEM245, DDX3X, SLC6A8, NDUFB2, PPTC7, ZMAT3, BEX1, CRY2, SIN3B, BABAM1, VPS37B, EID2B, DSEL, GNL1, GPR137C, LGALSL, CCDC71L, FAM168A, SERTAD2, ZNF680, BBIP1, ARHGAP1, PRKAR2A, GLCCI1, PCMTD1, PPM1K, EEIG1, ARMC8, PFKP, RRAGD, POGK, EVI5L, WDR20, ATPAF1, ZNF711, RGL1, LEMD3, TAOK1, SOX12, MAP3K1, RABEP1, MVK, IMPDH1, PPP6C, STK35, PDE4A, MLYCD, USP12, LZIC, SETD5, ABL2, SMARCA2, ZNF91, EIF5, HIC1, AMMECR1L, PON2, TRIM23, CAMK2N2, ITGB8, USP32, TBC1D25, ABCB7, SLC41A1, KITLG, SLC9A1, PRR15, TAGAP, KLHL42, NKIRAS1, RIF1, UHMK1, ATL2, WDR36, RAB1A, HDLBP, ANP32E, TRAM2, MICAL2, SLC35F1, CAST, TBCEL, FHIP1A, SLC30A4, ARHGEF12, CHD2, SOCS1, B4GALT5, UBE2A, MDM4, CD164, ELMOD2, SMG1, UBE2Z, RBL1, CYBRD1, EPN2, GDF11, PPP2R5E, OTUD7B, GABARAPL1, KLF10, QKI, FOSL2, DNAJC27, ATP2C1, ARL8A, SNX3, REEP3, PPP2R5A, FAM114A1, U2SURP, ITGA6, NUCLEOLIN, MAP7D1, SOCS7, PNRC1, RHOB, FYRD1, LRIG3, CCNG2, FN3KRP, CCNL1, CREB1, PDE7B, MBD6, INO80, BTBD7, SOBP, SPARC, ZC3H12C, ALG2, EPG5, ACBD5, SPHK2, RAB9A, PPARA, SLC30A7, CACUL1, DDAH1, SPRED2, HIPK1, RAD1, RDH10, TRAPPC10, EDARADD, EXOC5, ZBTB10, SOCS5, BTG3, ELOVL5, CISD3, CLOCK, ZNF281, SDC1, INSIG1, YWHAQ, NDFIP2, E2F8, JMY, NAPEPLD, ARAP2, LAMP2, CNOT7, ATG16L1, ATF2, SAMD12, PHC3, SNPH, UTP14C, EIF4A2, POU2F1, PKIA, VPS37A, ACSL1, CSF2RB, TCEA2, FOXJ3, NFIC, CCND2, PRICKLE2, SYBU, RNF111, TNFRSF12A, ZNF800, SLC6A6, VMA21, TP53INP1, B3GALNT2, RAB22A, ZFPM2, PSAP, SCAMP5, MFHAS1, BRPF1, AGFG2, ESYT1, CREB3L2, NUFIP2, TNKS2, ARCN1, SERTAD3, PTGES2, TTC9, ASXL2, WBP1L, TSG101, DESI2, KMT2B, TBC1D9B, TRPS1, HCFC2, NPLOC4, HIPK3, SLC2A13, YPEL5, SRSF6, TBC1D20, LDLR, COPS4, SACS, CASP10, SERINC3, PHF20, C5orf24, MXD1, MID1, AP1G1, USP8, ZNF644, PTPN3, TC2N, ATXN1, NF1, MBNL2, ATG5, DNAJB14, DHX58, CTCF, KATNAL1, LSM14B, CHEK1, FGD4, PKD2, KCNJ2, YAF2, SEL1L, ATP6V0E1, IREB2, IRF2, RUFY2, MIDN, CCPG1, VLDLR, PCGF5, KIAA1191, MED12L, CLIP4, OTUD4, ZBTB4, FEM1B, PTPN4, XRN2, CBX6, PFN1, ARPP19, MXI1, CCDC47, MLEC, RAB5A, SLC31A2, TNFAIP3, RNF38, TNPO3, TRIOBP, SEC24A, CREBL2, COQ10B, SMAD5, SKIL, TSHZ3, SAMD8, ARID4B, KPNA3, ATG2B, DICER1, VPS35, DIP2B, UBE2J1, ZNF721, PKD1, GPBP1, WNT3, HAS2, NPEPL1, ABR, ABHD5, ARHGAP35, E2F1, CDC40, PUM1, SGTB, MTF1, ATP11A, ATXN7, FASTK, CACNB4, SAR1B, CYB561D1, SV2A, C6orf120, SNX17, FEM1C, SLC30A6, AMFR, PNISR, KDM5B, AGPAT5, TRAF5, ZNF106, ESR1, FOXP1, BLCAP, TRIB2, GPR63, TMEM45A, TMBIM6, SNX27, BMP2, CNIH4, TUB, MINK1, PCTP, AFTPH, PRSS12, COX7A2L, UBE2B, LASP1, RAB11FIP1, CLTC, BTF3L4, MSMO1, NFIA, RAB2B, VTI1A, PHF12, PURB, ZDHHC20, MECP2, ETV1, RLIM, BMPR2, CGGBP1, PHAF1, APBB2, BNIP2, ITGA2, TXLNA, SLC9A6, RERE, MED13L, HNRNPUL1, SLC38A2, DAG1, PDE4D, NFYA, ORMDL3, PHF19, PHTF2, PPP1R12A, PHLDA3, INO80D, ULK1, TIA1, NPM1, EPC1, SPTSSB, STK11, RASA2, SYTL4, RAB23, MREG, AEBP2, AZIN1, KIF23, ZCCHC3, ZBTB14, CEP120, DENND5B, SMURF2, EPHA7, MYCN, NIPA1, ARL8B, PTPN1, RAPGEF2, CCND1, TET2, THBS1, MBD2, RAB21, PGR, FAM199X, RNF34, STC1, IGSF3, IGF1R, GLO1, BAMBI, OXR1, MTDH, GATAD2B, ZNF264, TGIF1, HAUS8, RAB13, CRK, LDHA, PDLIM5, PAG1, CSMD1, C2CD2, ZNF367, PPP6R1, ACSL4, CPSF2, ZNF516, S1PR1, MB21D2, KCMF1, CAD, CALD1, VAPB, NFATC2IP, CCDC126, TANC1, CDK19, PRKAA1, MAPK1, KYNU, ARRDC3, ARHGAP12, PIK3R1, ZMYM2, REST, PIK3CB, ABCA1, ADD3, FUT4, POGZ, ARFGEF1, PTP4A1, CPD, SLC48A1, LIN9, NFIB, F3, TET3, SMAD4, C2orf42, GIT2, ADIPOR2, HBS1L, ISCU, FOXP2, SEC11A, BRWD3, MOB1B, HEMK2, VAMP3, SAR1A, TMEM127, AGFG1, ZBTB33, ZER1, CAMSAP1, ZFYVE9, SESN2, CCSER2, DNM1L, ENC1, ZNF678, RNASEL, PLXNA4, DENND1A, DYNC1LI2, TMEM33, HPRT1, RASSF2, CDS1, SH3BP4
